Gene lists read by software from the paper's tables and supplementary files (Rummagene). Names were converted to human gene symbols, whatever the organism studied; row order is not kept.

Genes (8): F9, F3, F7, F10, F8, F5, ATP5PF, F2
Column: nanomaterials-10-00510.nxml--Form_Code
Caption: cisplatin solubility and stability (after redispersion in 5% dextrose solution) compared to other formulations. **Table 1**  Microwave-assisted cisplatin solid lipid nanoparticles for subcutaneous deliveryF1F2F3F4F5F6F7F8F9F10

Paper: PMC7153468
